Paper: PMC11462982
Gene lists read by software from the paper's tables and supplementary files (Rummagene). Names were converted to human gene symbols, whatever the organism studied; row order is not kept.

Column: CAS-115-3153.nxml-TABLE_2-Gene_name
Genes (10): RCN1, GAPDH, SLC7A5, NPM3, PNPT1, ABCE1, LETM1, IMPDH2, TCEA1, NFS1
